Paper: PMC6689679
Source: Rummagene, which extracts columns of genes from supplementary tables. Genes are given as human symbols even where the study used another organism, and not in the table's order.

Column: ACN3-6-1395-s001.docx-0-Gene_Name
Caption: Francisco, California, the Early Infantile Epileptic Encephalopathy Panel (gene content enumerated alphabetically in Table **S1**)  Table S1. List of genes tested using the commercial Early Infantile Epileptic Encephalopathy Panel for proband of Family 2. Table S2. Detailed clinical features of individuals with rare biallelic CACNA2D2 variants  Click here for additional data file
Genes (178): TCF4, EPM2A, CACNA2D2, PRRT2, PNKD, CPA6, SCARB2, NEXMIF, TBC1D24, TBL1XR1, SLC19A3, SZT2, KCTD7, DNM1, KCNB1, ATRX, SMC1A, GABRD, KCNJ10, LIAS, GRIN2A, PRDM8, SPTAN1, CDKL5, GAL, KCND2, ALG13, SYNJ1, CACNA1A, NECAP1, CARS2, AMT, UBE3A, NGLY1, LGI1, ABAT, ALDH5A1, RBFOX3, NRXN1, SCN3A, ARHGEF9, GPHN, POLG, CHD2, HCN1, GRIN2B, IQSEC2, DIAPH1, RYR3, C12orf57, PIGG, STX1B, CLCN4, GCSH, DOCK7, MECP2, ZEB2, SCN1B, ATP6AP2, PIGA, PIGO, WWOX, GATM, SLC12A5, FASN, GABRA1, GOSR2, ZDHHC9, CLN8, TSC2, FOXG1, NPRL3, EHMT1, CNTNAP2, NEDD4L, TSC1, CNTN2, SLC2A1, GABRB2, EEF1A2, SLC6A8, RBFOX1, PIGQ, DYRK1A, PCDH19, LMNB2, CTSD, ATP1A3, STXBP1, CASK, KCNA1, KCNMA1, CHRNA4, RELN, MEF2C, CHRNB2, KCNQ3, PLCB1, SCN1A, KCNQ2, JMJD1C, SLC35A2, ALDH7A1, CERS1, SLC13A5, SLC9A6, IER3IP1, HNRNPU, PURA, CACNB4, ITPA, PIGN, GABBR2, SNAP25, FARS2, KCNH2, CACNA1H, DNAJC5, SLC35A3, STRADA, PRICKLE2, KCNC1, EFHC1, ARHGEF15, PIK3AP1, GABRG2, SETD2, CLN6, SIK1, GNAO1, TPK1, PRIMA1, KCNA2, GLDC, SYNGAP1, FOLR1, DEPDC5, SLC25A12, NHLRC1, SATB2, SLC6A1, GRIN1, SNX27, SGCE, ATP1A2, SERPINI1, CHRNA2, CLN5, SCN9A, CASR, RANBP2, SCN5A, GLRA1, PNPO, MBD5, MFSD8, ROGDI, SYN1, FLNA, MTOR, ST3GAL3, KCNH5, PACS1, PRICKLE1, ST3GAL5, SLC25A22, SRPX2, PNKP, KPNA7, WDR45, GABRB3, GAMT, SCN2A, KCNT1, FRRS1L, ADSL, BRAT1, AFG2A
